Gene lists read by software from the paper's tables and supplementary files (Rummagene). Names were converted to human gene symbols, whatever the organism studied; row order is not kept.

Genes (15): GPX7, LDHA, GPX8, COX6C, PGAM1, SDHA, PRDX4, PRDX2, PRDX6, PRDX5, CYB5R3, PRDX3, CYB5A, NQO1, TKT
Column: 41598_2017_Article_15612.nxml--Molecular_function_enrichment_item_FunRich
Caption: proteins of the inner membrane, such as the respiratory chain Complex IV (by about **1**)  Spectral count-based quantitation of proteins identified between the human osteoblasts under normogtavity and microgravitymean_NormogravityGlycolysisLDHAG3PENOAPGAM1Kreb’s cycleSUCB1FUMHSDHAMDHMPPPTKTUbiquinol-cytochrome-c reductase activityNQO1UCRICYB5R3Cytochrome c oxidase activityCYB5ACOX6CAntioxydant activityPRDX2PRDX3PRDX4PRDX5PRDX6SODCGPX7GPX8

Paper: PMC5684136
